Paper: PMC6643139 (part 2 of 3)
Source: Rummagene, which extracts columns of genes from supplementary tables. Genes are given as human symbols even where the study used another organism, and not in the table's order.

Column: ijbsv15p1404s2.xlsx-Table_S5-Unnamed_9
Caption: Supplementary table  Click here for additional data file
Genes (2429): AADAT, AASS, AATF, ABAT, ABCA1, ABCA13, ABCB10, ABCB7, ABCC10, ABCC3, ABCF3, ABCG4, ABHD17B, ABI3BP, ABL1, ABRA, ACAA2, ACAD9, ACADSB, ACAT1, ACER3, ACOT12, ACOT4, ACOT7, ACOT9, ACP3, ACP6, ACSM5, ACTN1, ACTR3B, ACVR2A, ACVRL1, ADAM22, ADAM33, ADAM8, ADAMTS14, ADAMTS15, ADAMTS18, ADAMTS19, ADAMTS5, ADAMTS6, ADAMTSL1, ADAP1, ADARB2, ADCK1, ADCY1, ADCY2, ADCY8, ADCY9, ADCYAP1, ADCYAP1R1, ADD1, ADD3, ADGRA1, ADGRB2, ADGRB3, ADGRD1, ADGRD2, ADGRF5, ADH5, ADK, ADNP, ADPRHL1, ADRA1A, ADRA2A, ADRA2B, AFAP1, AFAP1L2, AFDN, AFF1, AFG2B, AGA, AGAP1, AGBL4, AGK, AGMO, AGPAT5, AGR2, AGRP, AHRR, AIG1, AIMP1, AJAP1, AK7, AKAP11, AKAP17A, AKAP8L, AKR1D1, AKT3, AKTIP, ALAS1, ALCAM, ALDH4A1, ALG10, ALG12, ALG13, ALK, ALKAL2, ALKBH4, ALKBH8, ALPI, ALS2, ALX4, AMD1, AMER1, AMIGO2, AMMECR1, AMN, ANGPTL4, ANK1, ANK2, ANK3, ANKH, ANKIB1, ANKRD10, ANKRD13B, ANKRD26, ANKRD29, ANKRD34C, ANKRD46, ANKRD6, ANKS4B, ANKS6, ANO1, ANO10, ANO3, ANO4, ANTXR2, ANXA1, ANXA5, AP2B1, AP3B1, AP4B1, AP4S1, APBA1, APBB2, APLN, APOB, APOLD1, APOOL, APP, AQP4, AQP5, ARAP3, ARB2A, ARC, ARFGEF1, ARGLU1, ARHGAP10, ARHGAP12, ARHGAP18, ARHGAP21, ARHGAP22, ARHGAP24, ARHGAP29, ARHGAP42, ARHGAP6, ARHGEF1, ARHGEF11, ARHGEF12, ARHGEF16, ARHGEF26, ARHGEF37, ARHGEF7, ARK2C, ARL6, ARMC3, ARMC9, ARPP21, ARRDC1, ARRDC4, ARTN, ARVCF, ARX, ASAH1, ASAP1, ASAP2, ASB4, ASB5, ASB7, ASB9, ASCC3, ASIC2, ASIC4, ASMT, ASPHD2, ASPN, ASTN2, ASXL2, ASXL3, ASZ1, ATF2, ATL2, ATMIN, ATP10B, ATP11A, ATP11B, ATP1B1, ATP23, ATP5MC2, ATP5MC3, ATP7B, ATP8A2, ATP8B1, ATP9A, ATRNL1, ATXN1, AUH, AUTS2, AVEN, AVPR1B, AXDND1, B3GALT2, B3GAT2, B3GNT2, BACE2, BAHCC1, BAMBI, BANK1, BARHL2, BARX1, BASP1, BAZ1A, BBS10, BBS9, BCAS3, BCAT1, BCHE, BCL11A, BCL2L14, BEAN1, BEND7, BET1, BFSP2, BHLHE40, BICRAL, BIRC5, BLTP1, BMAL1, BMI1, BMP2, BMP4, BMP5, BMPR1B, BMPR2, BNC2, BNIP2, BOC, BOLA3, BORA, BPNT2, BRD9, BRF1, BRINP1, BRIP1, BRSK2, BSN, BTBD3, BTG1, BZW2, C1QB, C3AR1, C5AR1, C6, CA6, CA8, CABP7, CACNA1B, CACNA1C, CACNA1D, CACNA1G, CACNA2D1, CACNA2D2, CACNA2D3, CACNA2D4, CACNB2, CACNG5, CADM1, CADM2, CADPS, CADPS2, CALB1, CALN1, CAMK2D, CAMK4, CAMLG, CAND1, CAP2, CAPN1, CAPN11, CAPN5, CAPN9, CAPRIN1, CAPZA1, CARD11, CARMIL1, CARMIL2, CASD1, CASK, CASP10, CASP14, CAST, CASTOR2, CAV1, CAV2, CAVIN4, CBFA2T2, CBLB, CBLN2, CBR4, CBS, CBX1, CBX6, CCDC102B, CCDC127, CCDC142, CCDC167, CCDC3, CCDC81, CCDC83, CCDC85A, CCDC85C, CCDC88C, CCDC91, CCK, CCKBR, CCNA2, CCNF, CCNH, CCNO, CCNT1, CCP110, CCSER1, CD109, CD180, CD1C, CD247, CD274, CD34, CD44, CD5, CD69, CD83, CD99, CDC16, CDC25A, CDC40, CDC50A, CDC5L, CDCA7, CDCA7L, CDH10, CDH11, CDH12, CDH13, CDH15, CDH18, CDH2, CDH20, CDH23, CDH4, CDH6, CDH7, CDHR4, CDK14, CDK18, CDK19, CDKAL1, CDKL1, CDKN2A, CDON, CDYL2, CEBPA, CEBPD, CEBPG, CEL, CELF1, CELSR1, CEMIP, CENPE, CENPQ, CENPW, CEP112, CEP120, CEP135, CEP162, CEP19, CEP83, CERKL, CFAP126, CFAP44, CFL2, CFTR, CHADL, CHAT, CHD1, CHD6, CHL1, CHMP3, CHN1, CHODL, CHRM3, CHRM4, CHRNA1, CHRNA7, CHST11, CHST15, CHST6, CHST8, CHSY1, CHSY3, CIBAR1, CISD2, CISH, CKAP5, CLASP1, CLASP2, CLDN8, CLIC4, CLIP1, CLIP4, CLN8, CLOCK, CLSTN2, CLUH, CLXN, CMAS, CMC2, CMPK2, CMTR2, CMYA5, CNDP1, CNKSR2, CNOT10, CNOT2, CNTFR, CNTLN, CNTN3, CNTN4, CNTN5, CNTN6, CNTNAP2, CNTNAP4, CNTNAP5, COG5, COL14A1, COL16A1, COL1A2, COL21A1, COL28A1, COL4A1, COL4A2, COL4A6, COL5A1, COL6A2, COL6A3, COL9A1, COLEC11, COMMD6, COQ6, COTL1, COX20, COX6C, CPA6, CPE, CPLX4, CPM, CPNE8, CPSF2, CPSF7, CPT1A, CRACR2A, CRAT, CREB1, CREB3L1, CREB3L2, CREBBP, CRELD2, CRHR2, CRISPLD1, CRISPLD2, CRLS1, CRPPA, CRYGS, CRYM, CSF3R, CSGALNACT2, CSMD2, CSMD3, CSPP1, CSRNP1, CSRNP2, CSRP2, CTBP1, CTH, CTNNA2, CTNNA3, CTNND2, CTSC, CTSG, CTTNBP2, CTTNBP2NL, CTU2, CUBN, CUL1, CUX2, CX3CR1, CYBB, CYP3A4, CYP51A1, CYRIA, CYTH3, CYYR1, DAAM1, DAB1, DACH1, DACH2, DAP, DAZL, DBI, DBX1, DCAF4, DCAF6, DCBLD1, DCLK1, DCLRE1A, DCP1A, DCP2, DCT, DCUN1D3, DDAH1, DDI2, DDO, DDX1, DDX17, DDX18, DDX43, DDX47, DDX60, DECR1, DENND11, DENND1B, DENND2D, DERL1, DESI1, DET1, DGKB, DGKE, DGKH, DGKQ, DGKZ, DHFR, DICER1, DIP2C, DIPK1C, DISC1, DISP1, DIXDC1, DKK1, DLEC1, DLEU7, DLG1, DLG2, DLG5, DLL1, DMBX1, DNAH10, DNAH14, DNAH7, DNAH8, DNAH9, DNAI1, DNAJB9, DNAJC1, DNAJC19, DNAJC6, DNER, DNLZ, DNMT3A, DNMT3B, DOCK10, DOCK11, DOCK3, DOCK7, DOK7, DPH6, DPP10, DPP6, DPT, DPY19L3, DRC8, DROSHA, DRP2, DSC2, DSCC1, DSE, DSG2, DSG4, DST, DTD2, DTHD1, DTNA, DTWD2, DTX4, DUSP10, DUSP19, DUT, DYM, DYNC1I1, DYNC2I1, DYNLRB2, DYNLT2, DYRK2, DYSF, DYTN, DZIP1, E2F7, EBF1, EBF3, ECEL1, EDA, EDAR, EDEM1, EDIL3, EEF1AKMT1, EEF2KMT, EEPD1, EFCAB11, EFCAB6, EFNA5, EFNB2, EFR3A, EFR3B, EGF, EGFL6, EGFL7, EGFLAM, EIF2B3, EIF2S2, EIF3G, EIPR1, ELF1, ELF2, ELF5, ELL2, ELMO1, ELMOD2, ELN, ELOVL5, EMC2, EMC7, EML4, EML6, EN1, EN2, ENC1, ENOX1, ENPP3, ENTPD7, ENTREP1, EPB41L2, EPB41L4A, EPG5, EPHA3, EPHA4, EPHA7, EPHB1, EPHB2, EPHB6, EPS8, ERBB4, ERBIN, ERC1, ERGIC1, ERH, ERI3, ERICH5, ESCO1, ESPN, ESR1, ESRRB, ESRRG, ETAA1, ETFA, ETFRF1, ETNPPL, ETS2, ETV5, EVI5L, EVL, EXOC3L4, EXTL3, EYA1, FAAP100, FABP6, FADD, FAH, FAM114A1, FAM124A, FAM124B, FAM135A, FAM168A, FAM168B, FAM171A1, FAM180B, FAM185A, FAM193A, FAM20C, FAM221A, FAM222A, FAM3C, FAM53B, FAM76B, FANCD2OS, FANCM, FAR1, FARP1, FARS2, FARSB, FASLG, FAT1, FAT3, FBLN5, FBN1, FBN2, FBN3, FBRSL1, FBXL12, FBXL15, FBXL16, FBXL7, FBXO21, FBXO4, FBXO7, FBXW11, FCHO2, FCRL2, FEM1B, FER, FER1L6, FERMT1, FERMT2, FES, FEZF1, FGD3, FGD6, FGF12, FGF13, FGF14, FGF2, FGF20, FGF4, FGF9, FGFBP2, FGFR1, FGFR2, FGFR3, FH, FHIT, FIGNL1, FIGNL2, FILIP1L, FIP1L1, FKTN, FLI1, FLNB, FLRT2, FLRT3, FLT3, FLT4, FMNL1, FMNL2, FN1, FNDC1, FNDC3B, FOS, FOXA2, FOXC1, FOXD2, FOXF1, FOXK1, FOXL2, FOXN3, FOXO6, FOXP1, FOXQ1, FOXRED2, FREM2, FRMD5, FRMD6, FRMPD4, FRY, FSIP1, FTH1, FTL, FTO, FXYD6, FYCO1, FZD1, FZD8, FZD9, GAB1, GAB2, GABRA6, GABRB3, GABRG1, GABRG2, GABRG3, GABRP, GADL1, GAK, GALK2, GALNT17, GALNT18, GALNT2, GALT, GAP43, GARNL3, GAS1, GAS2, GATA3, GATA6, GBA3, GBE1, GCNT4, GDA, GDF6, GDPD4, GDPD5, GEMIN8, GFOD1, GFPT1, GFRA4, GFUS, GHITM, GHR, GHRHR, GIMAP1, GIPC2, GIT1, GJB5, GJC2, GK, GLCCI1, GLI2, GLRA1, GLRA2, GLRX, GLRX3, GLUL, GMDS, GMFB, GNA12, GNAI1, GNAO1, GNB5, GNG12, GNG4, GNPDA2, GNPNAT1, GOLGA3, GOLM1, GPATCH2, GPBP1, GPC1, GPC3, GPC5, GPC6, GPD1L, GPHN, GPR12, GPR132, GPR137C, GPR139, GPR149, GPR158, GPR20, GPR22, GPR26, GPR88, GPRIN3, GRAMD1B, GRAMD2B, GRAMD4, GRB10, GRB7, GREB1L, GRHL1, GRHL2, GRIFIN, GRIK4, GRM3, GRM4, GRM8, GRPR, GSG1L2, GSN, GSTK1, GSX2, GTF2A1, GTF2E1, GTF3A, GTF3C1, GTF3C6, GUCY1A2, GUCY1B1, GXYLT1, H1-8, HAAO, HAO1, HAPLN1, HAPLN3, HARS1, HAS3, HBP1, HCK, HCLS1, HDAC4, HDAC9, HDDC2, HELB, HEMGN, HERC1, HERC2, HES4, HEY1, HFM1, HHEX, HINT1, HIP1, HIP1R, HIPK3, HIVEP2, HIVEP3, HKDC1, HLX, HMBOX1, HMGB2, HMGN3, HMOX1, HNF1B, HOPX, HOXA1, HOXA10, HOXA13, HOXA3, HOXA5, HOXB13, HOXB3, HOXB6, HOXC4, HOXD3, HOXD8, HPSE2, HPX, HS3ST2, HS3ST3A1, HS3ST4, HS3ST6, HS6ST2, HS6ST3, HSD11B1L, HSD17B12, HSD17B4, HSD3B7, HSDL2, HSPA8, HSPA9, HSPB8, HTR1A, HTR2B, HTR3A, HTRA3, HTT, HYOU1, ICMT, ID4, IFNAR2, IFNG, IFT140, IGDCC4, IGF1R, IGF2BP3, IGFALS, IGFBP2, IGSF3, IKZF1, IL15RA, IL17B, IL17RA, IL1RAPL2, IL22, IL6ST, IL7R, INF2, INKA2, INO80C, INO80D, INPP4A, INPP4B, INPP5D, INSC, INSM1, INTS5, INVS, IPO13, IPO8, IPO9, IQSEC1, IQSEC3, IRF2, IRF6, IRF7, IRS1, IRX3, IRX6, ISL1, ISLR, ISX, ITGA11, ITGA3, ITGB1, ITGB1BP1, ITM2C, ITPRID2, ITPRIPL2, IWS1, JADE3, JAG1, JAKMIP1, JARID2, JAZF1, JCAD, JMJD1C, JPH2, JPH3, KANSL1, KAT5, KAT7, KATNAL1, KCMF1, KCNC1, KCNE2, KCNE4, KCNG4, KCNH5, KCNIP2, KCNJ15, KCNJ5, KCNJ8, KCNK1, KCNK15, KCNK2, KCNMA1, KCNQ1, KCNQ5, KCNS2, KCNV1, KCNV2, KCTD1, KCTD15, KCTD19, KCTD3, KCTD4, KCTD8, KDM2B, KDM7A, KHDRBS3, KHK, KIAA1217, KIAA1328, KIF11, KIF13A, KIF15, KIF1B, KIF26B, KIF2A, KIF2B, KIFBP, KIFC3, KIRREL3, KIT, KLF12, KLF2, KLF3, KLF4, KLF7, KLHDC4, KLHL1, KLHL26, KLHL29, KLHL4, KMT2C, KNDC1, KPNA3, KPNB1, KRR1, KRT10, KRT20, KRT7, KRT75, KRT8, KRTCAP3, KTN1, L3HYPDH, L3MBTL3, LACC1, LAMA1, LAMA5, LAMB1, LAMB2, LAMB4, LANCL1, LAPTM4B, LARGE1, LARP1B, LATS1, LCAT, LCLAT1, LCORL, LDB1, LDB2, LDHD, LDLR, LDLRAD3, LDLRAD4, LEFTY2, LEMD2, LGALS8, LGR5, LHCGR, LHX1, LHX2, LIFR, LIG3, LIG4, LIMCH1, LIMD1, LIN52, LIN9, LINGO2, LIPG, LMCD1, LMNB1, LMO1, LMO3, LMO7, LMOD2, LNPK, LNX1, LOXL1, LPAR4, LPCAT1, LPP, LRATD1, LRATD2, LRCH3, LRFN2, LRFN3, LRFN5, LRIG1, LRP11, LRP1B, LRP3, LRP4, LRP6, LRPPRC, LRRC10B, LRRC28, LRRC31, LRRC4C, LRRC56, LRRC61, LRRC66, LRRC71, LRRK2, LRRN3, LRRTM1, LRRTM4, LSAMP, LSM8, LSP1, LTBP2, LTK, LUM, LY96, LYN, LYRM2, LYRM4, LZTS3, MAB21L1, MAB21L2, MACF1, MAD1L1, MAEA, MAF, MAFA, MAFK, MAGI1, MAGI2, MAL2, MALT1, MAMDC2, MAMDC4, MAN1A2, MAN2A1, MANBA, MANEA, MANEAL, MAOA, MAP1B, MAP3K1, MAP3K13, MAP3K15, MAP3K20, MAP3K3, MAP4, MAPK1IP1L, MAPK8, MAPKAPK5, MAPKBP1, MAPRE2, MAPT, MARK3, MARVELD3, MAS1, MAST2, MAST3, MAST4, MATCAP2, MAZ, MBIP, MBNL2, MBP, MC2R, MCEE, MCHR2, MCM6, MCM9, MCRS1, MCTP1, MCTP2, MDFI, MDN1, ME3, MEAK7, MECOM, MED10, MED13, MED17, MED18, MEF2C, MEGF11, MEIS1, MEIS2, MELTF, MEOX2, METAP1, METRN, METTL24, MEX3B, MEX3D, MFAP2, MGLL, MGP, MICAL2, MID1, MINDY3, MIPEP, MIS18A, MIS18BP1, MITF, MKLN1, MLH3, MLLT10, MLNR, MLXIP, MLXIPL, MMD, MN1, MNT, MOB2, MOB3C, MOCOS, MOCS1, MOCS2, MOGS, MON2, MPP2, MPP7, MPZL1, MRAP, MRGBP, MRM3, MROH2A, MROH2B, MRPL13, MRPL27, MRPL3, MRPL37, MRPL50, MRPS5, MRTFA, MSC, MSGN1, MSL3, MST1, MTG2, MTHFD1, MTM1, MTMR10, MTPN, MTREX, MTSS1, MTSS2, MTUS1, MTUS2, MTX2, MTX3, MUC16, MUC4, MVB12A, MXI1, MYC, MYCBP2, MYCN, MYF5, MYH10, MYH13, MYL1, MYLIP, MYLK4, MYO16, MYO1B, MYO1H, MYO5B, MYO9A, MYOCD, MYOF, MYRIP, MYT1L, N4BP1, N4BP2, NAA38, NAALADL2, NALF2, NANOS1, NANS, NAP1L1, NAPG, NARS1, NARS2, NAT8, NAV1, NAV2, NAV3, NBAS, NBEA, NCAM1, NCAN, NCAPH, NCKAP5, NCKIPSD, NCOR1, NDEL1, NDFIP2, NDRG4, NDST3, NDUFA10, NDUFAF7, NDUFB4, NDUFS1, NDUFS4, NEBL, NECTIN3, NEDD1, NEDD4L, NEDD9, NEIL3, NEK10, NEK7, NEO1, NETO2, NEURL1B, NEUROD6, NFATC1, NFATC2, NFIB, NFIX, NGEF, NHSL1, NHSL3, NID1, NINJ2, NIPSNAP2, NIT2, NKAIN3, NKIRAS2, NKX1-1, NKX2-2, NKX2-4, NLRC5, NME2, NME7, NMRAL1, NMRK1, NMUR2, NNT, NOL6, NOS1, NOTCH1, NOX4, NOXRED1, NPAS2, NPHP4, NPR1, NPTX1, NPVF, NPY4R2, NPY5R, NR2C1, NR2E1, NR2E3, NR2F1, NR3C2, NR4A3, NR6A1, NRARP, NRCAM, NRDC, NRG1, NRG2, NRK, NRP1, NRP2, NRSN2, NRXN1, NRXN3, NSD1, NSD2, NSMAF, NSUN7, NT5C2, NT5DC2, NTF3, NTM, NTMT1, NTMT2, NTN1, NTN3, NTRK2, NUAK1, NUCB2, NUDT14, NUP210, NUP50, NUP88, NWD2, NXPH2, NXPH3, NXT2, NYX, OAZ2, OBI1, ODF1, OGDH, OGFRL1, OIT3, OLFM1, OLFM4, OLFML1, OLIG3, OPCML, OPTN, OR4S2, ORAI1, OSBPL3, OSBPL6, OSBPL8, OSGIN2, OSTM1, OTOF, OTOR, OTP, OTUD7A, OTULINL, OTX2, OVCH2, OXR1, OXSM, OXTR, P2RY2, P4HA1, P4HB, PABPN1, PACC1, PACRG, PACRGL, PAG1, PAICS, PAIP2, PALM2AKAP2, PAM, PAN3, PAPPA, PAPSS1, PAPSS2, PAQR3, PARD3, PARVG, PAWR, PAX3, PAX5, PAXBP1, PCBD1, PCBP2, PCCA, PCDH10, PCDH12, PCDH15, PCDH18, PCDH7, PCDH9, PCDHA12, PCDHAC2, PCDHGC3, PCF11, PCGF3, PCLO, PCSK4, PDE10A, PDE3A, PDE4B, PDE4D, PDE6C, PDGFD, PDHA1, PDHX, PDIA5, PDK4, PDP1, PDPR, PDXP, PDZD2, PDZRN4, PEBP1, PELI2, PENK, PEX2, PFKFB2, PFKP, PGAP1, PGBD5, PGR, PGRMC1, PHAX, PHEX, PHF14, PHF2, PHF21A, PHF21B, PHF3, PHF6, PHIP, PHLDA1, PHLDA2, PHOSPHO1, PHOX2B, PHPT1, PHTF2, PIBF1, PIEZO2, PIF1, PIGK, PIGU, PIK3C2G, PIK3CB, PIK3R1, PIM3, PINLYP, PIP4K2B, PIPOX, PITPNA, PITRM1, PITX2, PJA2, PKIB, PKNOX2, PKP2, PLAU, PLCD1, PLCL1, PLCL2, PLD1, PLEKHA5, PLEKHA7, PLEKHB1, PLEKHF1, PLEKHG3, PLEKHG7, PLEKHO1, PLK4, PLN, PLOD2, PLPP2, PLPP7, PLPPR1, PLS3, PLSCR5, PLXNA1, PLXNA2, PMP22, PNLDC1, PNPLA3, PNPLA6, PNPT1, POGLUT3, POLA1, POLQ, POLR3B, POMGNT2, POMP, PON2, POP5, POSTN, POT1, POU1F1, POU4F3, POU6F1, PPARA, PPARG, PPARGC1A, PPCDC, PPEF2, PPFIA2, PPFIBP2, PPHLN1, PPM1B, PPM1K, PPP1CB, PPP1R12A, PPP1R16B, PPP1R1C, PPP1R3B, PPP1R8, PPP2R2C, PPP3CA, PPP4R1, PRCC, PRDM1, PRDM13, PRDM15, PRDX3, PRDX4, PRKACA, PRKAR1A, PRKAR1B, PRKDC, PRKG1, PRLHR, PRLR, PRMT8, PROK2, PROM1, PROS1, PROSER2, PRP4K, PRPF38A, PRPF39, PRPF40A, PRR15, PRRC1, PRRX2, PSAT1, PSEN1, PSMA6, PSMB4, PSMD6, PSMG4, PSTPIP1, PTCD2, PTCHD1, PTGER4, PTGFR, PTGR3, PTK7, PTN, PTP4A3, PTPN13, PTPN3, PTPN5, PTPRA, PTPRD, PTPRF, PTPRK, PTPRM, PUM1, PURA, PWWP2A, PWWP2B, PXDC1, PXDN, PXYLP1, PYGB, PYGL, QKI, QRFPR, QTMAN, R3HDM2, RAB12, RAB24, RAB27A, RAB3C, RAB3GAP1, RAB4A, RAD51AP1, RAD54L2, RAG2, RAI1, RAI2, RALGAPA1, RALY, RALYL, RAMP1, RANBP10, RANBP17, RAP1GDS1, RAP2A, RAPGEF1, RAPGEF2, RAPGEF5, RAPGEF6, RARB, RASA3, RASAL2, RASAL3, RASD1, RASEF, RASGEF1A, RASGEF1B, RASGRP1, RASL11B, RASSF10, RASSF9, RB1, RBFOX1, RBM15B, RBM19, RBM24, RBM43, RBM44, RBMS3, RCAN1, RCBTB2, RCOR1, RELL2, REPS2, RERE, RERG, REXO2, REXO4, RFC3, RFX4, RFX6, RGL1, RGMB, RGN, RGPD1, RGS16, RGS3, RGS6, RHBDD1, RHBDF1, RHBDL3, RHOBTB1, RHOQ, RIBC2, RIMS1, RIOK2, RIOX2, RIPK4, RIT2, RITA1, RLN1, RNF141, RNF144A, RNF144B, RNF151, RNF152, RNF17, RNF180, RNF185, RNF32, RNF38, ROBO1, ROBO2, ROCK2, ROPN1L, RORA, RORB, RP1L1, RPA1, RPE, RPF2, RPGR, RPL31, RPL34, RPL8, RPLP0, RPS11, RPS13, RPS23, RPS3, RPS5, RPS6KA3, RPS6KC1, RREB1, RS1, RSPH1, RSPH10B, RSPO1, RSPO2, RSPO3, RTKN2, RTN4RL1, RUNX1, RUNX1T1, RUNX3, RUSC2, RXRA, RXYLT1, RYR2, S1PR1, SACK1B, SACS, SAG, SAMD7, SARM1, SASH1, SAT1, SATB1, SAV1, SAXO1, SAXO2, SAYSD1, SBF2, SBK1, SCAPER, SCG5, SCGN, SCHIP1, SCML4, SCN1A, SCN3A, SCN3B, SCN5A, SCRIB, SCUBE2, SDCCAG8, SDK1, SDR42E1, SEC14L5, SEC61A1, SELENOO, SELENOT, SEMA3A, SEMA3B, SEMA3D, SEMA3G, SEMA4G, SEMA5A, SEMA5B, SEMA6A, SEMA6B, SEMA6D, SENP6, SENP7, SERAC1, SERINC2, SERP1, SERPIND1, SETBP1, SETD3, SETD9, SEZ6L, SFMBT1, SFMBT2, SFXN1, SGCA, SGCG, SGMS1, SGSM3, SH2B3, SH2D4B, SH3BGRL3, SH3GL2, SH3KBP1, SH3PXD2A, SH3RF3, SH3TC1, SHANK3, SHH, SHISA3, SHISA6, SHOC2, SHOX, SHPRH, SHROOM1, SI, SIAH1, SIDT2, SIGLEC15, SIK3, SIM2, SIRT1, SIRT5, SIX3, SKIDA1, SKOR2, SLAIN2, SLC12A5, SLC13A1, SLC14A2, SLC15A2, SLC16A1, SLC16A4, SLC16A7, SLC17A6, SLC17A8, SLC22A16, SLC25A12, SLC25A15, SLC25A21, SLC25A22, SLC25A36, SLC25A6, SLC26A5, SLC26A6, SLC26A7, SLC29A4, SLC2A10, SLC2A5, SLC30A6, SLC30A8, SLC35B1, SLC35B3, SLC35D1, SLC35F1, SLC35F2, SLC36A4, SLC38A3, SLC38A6, SLC39A10, SLC39A11, SLC39A5, SLC41A3, SLC44A1, SLC46A2, SLC46A3, SLC4A1, SLC4A2, SLC4A7, SLC6A1, SLC6A11, SLC6A15, SLC6A6, SLC75A1, SLC7A11, SLC7A13, SLC7A9, SLC8A1, SLC8A2, SLC8A3, SLC9A6, SLC9A9, SLC9B2, SLCO2A1, SLCO2B1, SLCO4C1, SLF2, SLIT2, SLIT3, SLITRK1, SLITRK6, SLMAP, SLN, SLX4IP, SMAD2, SMAD7, SMARCA1, SMARCA5, SMARCAD1, SMC2, SMC5, SMOC1, SMUG1, SMYD2, SMYD3, SNAI2, SNAP25, SNCG, SNRK, SNRPD1, SNTA1, SNTG2, SNX11, SNX16, SOD1, SOD2, SORBS1, SORCS1, SORCS2, SORD, SOX1, SOX11, SOX13, SOX14, SOX3, SOX4, SOX5, SOX9, SPAG1, SPAG16, SPAG8, SPATA16, SPHK1, SPHKAP, SPOCK3, SPON2, SPRED2, SPRR2G, SPRY1, SPTLC1, SPTLC3, SPX, SREK1IP1, SRPK2, SRPX, SRRM4, SS18L2, SSR3, SSTR1, ST18, ST3GAL3, ST3GAL4, ST6GAL1, ST6GAL2, ST6GALNAC5, ST8SIA1, ST8SIA3, ST8SIA4, ST8SIA6, STARD13, STARD4, STAU2, STC2, STEAP1, STEAP4, STIM2, STK10, STK17B, STK24, STK26, STK31, STK38L, STK39, STN1, STON2, STOX2, STRAP, STRIP1, STRIP2, STX18, STXBP4, STXBP5, SUCLG2, SUGP1, SULF2, SULT1C3, SULT1E1, SULT4A1, SUMO1, SUPT20H, SUPT3H, SUPT5H, SUSD1, SV2C, SVIP, SYCN, SYCP3, SYDE2, SYN3, SYNM, SYNPO, SYNPR, SYT1, SYT17, SYT2, SYT4, TACC2, TACR2, TAF11, TAF2, TAF3, TAFA3, TAFA5, TAL1, TAOK3, TARS1, TBC1D1, TBC1D20, TBC1D22A, TBC1D32, TBC1D4, TBC1D7, TBC1D9B, TBCA, TBCC, TBKBP1, TBL1X, TBL1XR1, TBX1, TBX10, TBX15, TBX19, TBX2, TBX20, TBX3, TBX6, TBXAS1, TCAIM, TCEANC2, TCF12, TCF15, TCF21, TCF24, TCF3, TCF7L2, TDP2, TDRD15, TDRD3, TDRD7, TDRD9, TEAD1, TEAD3, TEAD4, TEC, TECPR1, TECPR2, TEKT4, TENM1, TENM2, TENM3, TENM4, TENT4B, TENT5A, TESK2, TFAP2D, TFDP1, TFDP2, TFEC, TFG, TG, TGFB2, TGFBR1, THADA, THAP11, THBS1, THEMIS2, THSD1, THSD7A, THSD7B, TIAM1, TIAM2, TIMCC, TIMP3, TIPE1, TK1, TLDC2, TLE1, TLE3, TLE4, TLR7, TLX1, TLX3, TM4SF4, TMA16, TMC1, TMC3, TMCC1, TMCC2, TMED3, TMEFF2, TMEM100, TMEM106B, TMEM108, TMEM121, TMEM131, TMEM131L, TMEM135, TMEM14A, TMEM150A, TMEM164, TMEM165, TMEM167A, TMEM174, TMEM196, TMEM200A, TMEM213, TMEM260, TMEM38B, TMEM40, TMEM47, TMEM50A, TMEM53, TMEM86A, TMEM9B, TMPRSS11D, TMPRSS11F, TMTC2, TMUB1, TNFAIP8, TNFRSF11A, TNFRSF14, TNFRSF19, TNFSF11, TNIK, TNNT3, TNR, TNRC6B, TNS1, TNS3, TOMM6, TOMM7, TOP2A, TOP2B, TOX, TOX3, TP53INP1, TP53INP2, TPM1, TPM2, TPM4, TPO, TPP2, TPPP3, TRABD2A, TRAF3, TRAF5, TRAPPC9, TRDMT1, TRDN, TRIL, TRIM24, TRIM29, TRIM32, TRIM42, TRIM71, TRIQK, TRMT5, TRMU, TRPC3, TRPC4, TRPM1, TRPM5, TRPM6, TRPS1, TRRAP, TSC22D3, TSHZ1, TSHZ3, TSPAN18, TSPAN4, TTBK1, TTC12, TTC28, TTC3, TTC36, TTC39A, TTC39B, TTC39C, TTC7A, TTC8, TTF2, TTL, TTLL12, TTLL5, TTYH3, TUB, TUBB2A, TUBGCP4, TUBGCP6, TULP3, TVP23B, TWIST1, UACA, UBA5, UBALD1, UBE2F, UBE2Z, UBE3A, UBR1, UBTD2, UFM1, UMAD1, UNC119B, UNC13A, UNK, UNKL, UPF2, UPF3A, UPK3B, UQCC5, UQCRFS1, URI1, UROD, USP16, USP20, USP24, USP25, USP36, USP40, USP6NL, USP7, USP9X, UST, UTP18, UTS2R, VAPB, VCL, VEZT, VILL, VIPR2, VPS33B, VPS36, VRK2, VSTM2A, VTI1B, VWA2, VWA5B1, VWC2, VWC2L, WASF1, WASF3, WASHC3, WBP1L, WDFY2, WDR20, WDR25, WDR36, WDR37, WDR41, WDR44, WDR64, WDR70, WDR89, WFS1, WIF1, WIPF1, WNK2, WNT11, WNT16, WNT5A, WNT5B, WNT7A, WWOX, XDH, XIRP1, XKR9, XPC, XRCC3, XYLT1, YARS2, YIPF5, YOD1, YWHAQ, ZAP70, ZBTB11, ZBTB16, ZBTB37, ZBTB9, ZC3H12C, ZCCHC24, ZDHHC17, ZDHHC20, ZDHHC5, ZFAND5, ZFAT, ZFHX3, ZFP64, ZFPM1, ZFTRAF1, ZFYVE28, ZIC1, ZIC3, ZIC4, ZMAT3, ZMYND11, ZMYND8, ZNF148, ZNF236, ZNF365, ZNF385B, ZNF407, ZNF423, ZNF438, ZNF451, ZNF469, ZNF513, ZNF516, ZNF517, ZNF532, ZNF536, ZNF608, ZNF609, ZNF639, ZNF704, ZNF706, ZNF750, ZNF804A, ZNF804B, ZNF830, ZNRF2, ZPBP, ZPBP2, ZRANB1, ZSWIM6, ZSWIM8, ZUP1
